Paper: PMC5504363
Gene lists read by software from the paper's tables and supplementary files (Rummagene). Names were converted to human gene symbols, whatever the organism studied; row order is not kept.

Column: WJG-23-4480.nxml--Name
Caption: WNT/β-catenin signaling pathway that involve, in several cases, a direct interaction with β-catenin (Table **4**)  Effects of the different nuclear receptors coregulators on the WNT signaling pathwayNCoA-1NCoA-2CREBBPN-CoR1N-CoR2NRIP1
Genes (12): NCOA1, NRIP1, NCOR2, NCOR1, EP300, NCOA3, NCOA6, NCOA2, MED1, CREBBP, PPARGC1A, MTA1

Column: WJG-23-4480.nxml--Coregulator
Genes (5): NRIP1, NCOA2, NCOR2, CREBBP, NCOR1
